Gene lists read by software from the paper's tables and supplementary files (Rummagene). Names were converted to human gene symbols, whatever the organism studied; row order is not kept.

Genes (6): ACTA2, COL1A1, PECAM1, GAPDH, FN1, CDH5
Column: v1.xml-Table_2-NCBI_Gene_Symbol

Paper: PMC4508276
